Gene lists read by software from the paper's tables and supplementary files (Rummagene). Names were converted to human gene symbols, whatever the organism studied; row order is not kept.

Genes (20): THSD4 ARMC2 TGFB2 ITK DDR1 FAM13A TNXB LRMDA TNS1 MECOM MMP15 CNGB1 RARB CDC123 NTN4 HHIP PTCH1 HDAC4 HAL NUDT5
Column: pone.0170222.s010.docx-2-Locus
Caption: evidence (P < threshold x 2) when using allele counts from another calling algorithm (**S7 Table**)  Collapsing methods stage 1 results meeting the significance threshold.Results are presented for loci (sliding windows or genes) that reach the threshold for follow-up after sensitivity analyses either with (“Independent variants and variants not in UK10K+1000G”) or without (“Independent variants”) including variants not in joint 1000 Genomes Project [20] and UK10K [21] reference panel. Abbreviations: N = number of variants, P = P-value, UK10K+1000G = joint 1000 Genomes Project and UK10K reference panel.a) Burden test results in stage 1b) C-alpha test results in stage 1 i) Sliding windowii) Gene basediii) Exon based(DOCX)  Click here for additional data file

Genes (22): CCDC38 KCNE2 MFAP2 CFDP1 PTCH1 ZKSCAN3 GSTCD ARMC2 ADAM19 HHIP NCR3 SPATA9 TNS1 MMP15 LRP1 LRMDA HDAC4 RARB TGFB2 CDC123 MECOM AGER
Column: pone.0170222.s009.docx-0-GWAS_gene
Caption: sentinel SNPs (or SNPs in perfect LD with the sentinel SNPs) are presented in **S6 Table**  Single variant results for known variants.Results of COPD risk associations for variants previously associated with lung function [7–10] are presented here ordered by chromosome and position and by P-value significance for each variant. P-values < 0.05 are highlighted in bold. “GWAS gene” presents the closest gene to the lung function sentinel SNP reported in [9]. Abbreviations: MAF = minor allele frequency, N alt ac = number of alternative allele counts, N ref ac = number of reference allele counts, freq = frequency, OR = odds ratio.(DOCX)  Click here for additional data file

Genes (25): ADAM19 LRMDA TNS1 MMP15 CDC123 KCNE2 HDAC4 TGFB2 RARB AGER HHIP MECOM PTCH1 THSD4 MFAP2 HTR4 NCR3 LRP1 CCDC38 GSTCD ZKSCAN3 CFDP1 ARMC2 FAM13A SPATA9
Column: pone.0170222.s005.docx-0-GWAS_gene
Caption: and strength of association, measured by P-value, (details in the Methods section and in **S2 Table**)  Summary of regions sequenced.“GWAS sentinel” and “GWAS gene” present the lung function GWAS sentinel SNP and the closest gene to the sentinel SNP respectively [9]. Abbreviations: Chr = chromosome.(DOCX)  Click here for additional data file

Genes (6): CFDP1 HDAC4 MECOM AGER KCNE2 ADGRG6
Column: pone.0170222.s007.docx-0-GWAS_gene; pone.0170222.s007.docx-1-GWAS_gene
Caption: evidence (P < threshold x 2) when using allele counts from another calling algorithm (**S4a Table**)  Single variants associated with COPD risk.a) Stage 1Single variants results for stage 1 are presented for variants that met the criteria for follow-up. “Threshold” and “Threshold support” present the threshold and the threshold for supporting evidence for each region respectively. “GWAS gene” refers to the gene reported in the lung function GWAS [9] for each region. Abbreviations: chr = chromosome, Ref = reference, Alt = alternative, MAF = minor allele frequency and ac = allele countb) Stage 2The column “GWAS gene” presents the gene reported in the lung function GWAS [9] for each region. The OR correspond to the effect on the alternative allele. Abbreviations: chr = chromosome, Ref = reference, Alt = alternative, MAF = minor allele frequency, OR = odds ratio, SE = standard error.(DOCX)  Click here for additional data file

Paper: PMC5256917
